Paper: PMC6321194
Source: Rummagene, which extracts columns of genes from supplementary tables. Genes are given as human symbols even where the study used another organism, and not in the table's order.

Column: molecules-23-03327.nxml--Gene
Caption: 4 °C for 10 min. The sequences of the primer genes are given in **Table 1**  Primer sequencesMMP2MMP9TIMP1TIMP2GAPDH
Genes (5): TIMP1, MMP2, GAPDH, MMP9, TIMP2
